Source: Rummagene, which extracts columns of genes from supplementary tables. Genes are given as human symbols even where the study used another organism, and not in the table's order.

Genes (19): RPS24 RPS25 RPS23 RPS29 PSMD1 RPS13 RPS16 RPS20 RPS17 RPS19 RPS28 RPS26 RPS21 RPS5 HTR1E RPS18 FAU RPS27 RPS15
Column: mmc6.xlsx-Table_S5b-Table_S5b_Qualitative_Jaccard_distance_comparison_between_different_model-based_communities_with_respect_to_GSMM; mmc6.xlsx-Table_S5c-Table_S5c_Quantitative_Euclidean_distance_comparison_between_different_model-based_communities_with_respect_to_GSMM

Paper: PMC11292516
